Paper: PMC7725472
Source: Rummagene, which extracts columns of genes from supplementary tables. Genes are given as human symbols even where the study used another organism, and not in the table's order.

Column: abe3722_Table_S4.xlsx-AML-MRD_Espresso_calls-Gene
Caption: Table S4
Genes (11): DNMT3A, IDH1, IDH2, JAK2, NRAS, PHF6, PTPN11, RUNX1, SRSF2, TET2, TP53

Column: abe3722_Table_S3.xlsx-tab1-Unnamed_4
Caption: Table S3
Genes (66): AKAP13, ASXL1, ATP10B, BMPER, BOD1L1, C5, CHD4, CMYA5, CNTN5, CROCC, DCHS2, DEUP1, DLC1, DNAH5, DNAH9, DNAI1, DOCK2, DYNC2H1, EGFR, EPHA10, FRYL, GALNT18, HECW1, HMCN1, HYDIN, KCNQ2, KDR, KMT2C, KRT5, LIAT1, LRP1B, MAGI2, MAP1B, MAP2, MEFV, MUC16, MYO5B, NF1, NRXN3, PCDHA6, PKD1L2, PLCE1, PLEKHH1, PPP1R3A, PSME4, PTCH1, PTPRN, RYR1, RYR3, SCARB1, SEMA3A, SF3B1, SLC12A3, SMG1, SPEN, STC2, STRN, SYT15, THRAP3, TNC, TRPM3, TTBK1, UNC5B, VCAN, WT1, XIRP1

Column: abe3722_Table_S3.xlsx-tab2-Unnamed_4
Caption: Table S3
Genes (27): ASXL1, CBL, DDX41, DNMT3A, EZH2, FLT3, GATA2, IDH1, IDH2, JAK1, JAK2, JAK3, KIT, KRAS, MYC, NRAS, PHF6, PTPN11, RUNX1, SETBP1, SF3B1, SRSF2, TET1, TET2, TP53, U2AF1, WT1

Column: abe3722_Table_S3.xlsx-tab3-Unnamed_5
Caption: Table S3
Genes (19): BCOR, DNMT3A, EZH2, FLT3, GATA2, IDH1, IDH2, JAK2, KIT, NRAS, PHF6, PTPN11, RUNX1, SRSF2, STAG2, TET2, TP53, U2AF1, WT1

Column: abe3722_Table_S3.xlsx-tab4-Unnamed_4
Caption: Table S3
Genes (23): ASXL1, BRAF, CBL, CDKN2A, DNMT3A, EZH2, FLT3, GATA2, IDH1, JAK2, KIT, KRAS, MYC, NRAS, PHF6, PTPN11, RUNX1, SF3B1, SRSF2, TET2, TP53, U2AF1, WT1

Column: abe3722_Table_S9.xlsx-tab1-Unnamed_1
Caption: Table S9
Genes (14): CUX1, DNMT3A, GNAS, IDH1, IDH2, JAK2, KDM6A, KRAS, RUNX1, SETBP1, SRSF2, TET2, TP53, U2AF1

Column: abe3722_Table_S7.xlsx-Sheet1-Unnamed_8
Caption: Table S7
Genes (18): CBL, DNMT3A, FLT3, GATA2, IDH1, IDH2, JAK2, KIT, KRAS, NRAS, PHF6, PTPN11, RUNX1, SF3B1, SRSF2, TET2, TP53, U2AF1

Column: abe3722_Table_S6.xlsx-Sheet1-Unnamed_8
Caption: Table S6
Genes (13): CBL, DNMT3A, IDH1, IDH2, JAK2, NRAS, PHF6, PTPN11, RUNX1, SRSF2, TET2, TP53, WT1

Column: abe3722_Table_S2.xlsx-tab1-Gene_ID
Caption: Table S2
Genes (261): ABCG2, ABTB1, ADAM11, ADCY5, ADGRG4, AKAP13, ALPK3, ANK2, APOB, ARAP2, ASB12, ASXL1, ATG16L1, ATP10B, ATP2B3, BCOR, BICRAL, BMPER, BOD1L1, BRINP3, BSN, C5, CACNA1B, CACNA1E, CACNA1G, CACNA2D3, CADM2, CADPS, CALR, CBFB, CBL, CCDC186, CD74, CEBPA, CECR2, CELSR3, CHD4, CLEC18B, CMYA5, CNTN5, CNTNAP4, COL12A1, COL5A3, CRISPLD1, CROCC, CSMD1, CSMD3, CUEDC1, CUL1, DACH2, DCHS2, DCLK1, DDR2, DDX11, DDX41, DEUP1, DIS3, DLC1, DNAH5, DNAH9, DNAI1, DNMT3A, DNMT3B, DOCK2, DRD2, DSCAM, DST, DYNC2H1, DYSF, E2F8, EDIL3, EED, EGFR, EPHA10, EPPK1, ETV6, EZH2, FAM47A, FCGBP, FKBP8, FLG, FLRT2, FLT1, FLT3, FOXP1, FREM2, FRYL, GALNT18, GAS6, GATA2, GBP4, GIGYF2, GJB3, GPR183, GRID1, GRIK2, GRIK4, GRM3, GRM8, GSTK1, HECW1, HIVEP1, HMCN1, HNRNPK, HYDIN, IDH1, IDH2, IKZF4, ILDR1, IQCN, ITPR3, JAK1, JAK2, JAK3, KANSL1, KCNA4, KCNH2, KCNK13, KCNQ2, KCNT1, KCNU1, KDM3B, KDM6A, KDR, KIF2B, KIT, KMT2C, KRAS, KRT19, KRT5, KRT79, KSR2, LIAT1, LNX1, LRBA, LRIT1, LRP1B, LRRC4, MAGI2, MAP1B, MAP2, MED12, MEFV, MEGF8, MFSD11, MROH5, MTA2, MTMR8, MTUS2, MUC16, MUC5B, MYC, MYH4, MYO5B, MYOC, MYOM3, NALCN, NAV1, NF1, NLRC4, NMUR2, NPM1, NR2E1, NRAS, NRXN3, NTRK3, OR11H12, OR13H1, OR8B12, P2RY2, PCDHA1, PCDHA6, PCDHB1, PDCD2L, PHACTR1, PHF6, PHIP, PKD1L2, PKD2L1, PKHD1, PKHD1L1, PLCE1, PLEKHH1, PPP1R3A, PRAMEF2, PRP4K, PRPF8, PSME4, PTCH1, PTPN11, PTPRN, PTPRT, R3HCC1L, RAD21, RBBP4, RFC3, RIMS1, RIPOR1, RNF213, RUNX1, RUNX1T1, RYR1, RYR3, SAXO2, SCAF8, SCARB1, SCML2, SCN1A, SEMA3A, SEMA4A, SETBP1, SF3B1, SHC1, SHROOM2, SI, SLC12A3, SLC38A12, SLC39A5, SMC1A, SMC3, SMG1, SPEG, SPEN, SRSF2, STAG2, STC2, STRIP2, STRN, SUZ12, SYNGAP1, SYT15, TBC1D7-LOC100130357, TCEAL3, TCEAL6, TET1, TET2, THRAP3, TLCD3B, TMEM255B, TMEM260, TNC, TOP3B, TP53, TRA2B, TRPM3, TTBK1, TUBA3C, TYK2, U2AF1, UNC5B, USP9X, VARS2, VCAN, WAC, WT1, XIRP1, XKR4, ZBTB33, ZC3H18, ZNF687, ZSCAN5A

Column: abe3722_Table_S2.xlsx-tab3-Gene_ID
Caption: Table S2
Genes (37): ASXL1, BCOR, BRAF, CBL, CCND2, CDKN2A, CEBPA, DNMT3A, ETV6, EZH2, FLT3, GATA2, GNAS, IDH1, IDH2, JAK2, KDM6A, KIT, KMT2A, KRAS, MYC, NPM1, NRAS, PHF6, PTEN, PTPN11, RAD21, RUNX1, SF3B1, SRSF2, STAG2, TET2, TP53, U2AF1, U2AF2, WT1, ZRSR2
